Paper: PMC9004510
Source: Rummagene, which extracts columns of genes from supplementary tables. Genes are given as human symbols even where the study used another organism, and not in the table's order.

Column: IDRD_A_2058652_SM3239.docx-1-Formula_code; IDRD_29_2058652.nxml--Formula_code
Caption: Supplemental Material  Click here for additional data file
Genes (10): PLAC8, C6, C2, C4A, C7, SUPT20H, C9, C3, C5, C12orf57
